Paper: PMC9453236
Source: Rummagene, which extracts columns of genes from supplementary tables. Genes are given as human symbols even where the study used another organism, and not in the table's order.

Column: Table1.XLSX-Sheet1-List_of_m7G_RNA_modification-related_regulator_genes
Caption: Click here for additional data file
Genes (29): AGO2, CYFIP1, DCP2, DCPS, EIF3D, EIF4A1, EIF4E, EIF4E1B, EIF4E2, EIF4E3, EIF4G3, GEMIN5, IFIT5, LARP1, LSM1, METTL1, NCBP1, NCBP2, NCBP2L, NCBP3, NSUN2, NUDT10, NUDT11, NUDT16, NUDT3, NUDT4, NUDT4B, SNUPN, WDR4
